Paper: PMC9911392
Source: Rummagene, which extracts columns of genes from supplementary tables. Genes are given as human symbols even where the study used another organism, and not in the table's order.

Column: 41598_2023_Article_29423.nxml--Antibody
Caption: reached around 60–65% confluency, they were treated with either saline, or anti-CD36 blocking antibody (**2**)  List of antibodies for western blotIba1TLR2TLR3IRF7p-P65TLR4IRF3iNosGAPDH
Genes (6): GAPDH, IRF3, IRF7, TLR2, TLR3, TLR4
